Gene lists read by software from the paper's tables and supplementary files (Rummagene). Names were converted to human gene symbols, whatever the organism studied; row order is not kept.

Genes (1143): IFFO1 CCDC184 RSBN1 STARD8 TPSAB1 NPR1 SEMA6A FILIP1L RGS2 MYH10 NEXN CAVIN2 ITGA11 NIN TNXB PLCG1 DOCK4 ELMO1 CD96 ITGA8 CSGALNACT2 KLRD1 NLRP1 CD200 C11orf96 IKZF1 POSTN ANGPT1 LETM2 FRZB GAB3 CAVIN1 SLC11A1 CLDN5 CCN4 HGF MME TBXA2R KLHL5 OGN NEGR1 MAP3K7CL LCP1 FCHSD2 MPP1 CCR8 ERG NPR3 IPCEF1 DENND4A IL1R1 GJA4 KAT6B LAIR1 TNFRSF4 BANK1 SCARF1 RGS16 SGCA CTHRC1 TENM3 DIPK2B KLHL14 WNT5A HLA-DOA NIBAN3 CD8A TMEM131L SEPTIN6 NFATC2 CCL4 DPT GIMAP5 SEMA3D GPRASP1 CCL8 S1PR4 PRMT9 CYTIP DISC1 FRMD4A IGFBP7 TCHH PCDH12 LGALS1 EVI2B CASQ2 COL3A1 RAPGEF4 PLXNC1 SGCD ARID5B S1PR1 FAM124A PRCP LAMA2 NFASC ARMH4 PPP1R14A CCL14 P2RY10 PRKD3 ADAMTS2 SLC22A17 MCF2L EMILIN1 NUDT18 SPARCL1 EXOG NREP BNC2 LST1 KIAA1755 MGAT4A ARID5A STC2 PRDM2 C1S MYRIP CD163 TCL1A ZNF101 PPP1R16B HSPB2 FOXO1 KCNJ8 CLEC9A INPP5D PALD1 PARVB SMARCA2 COL6A3 STAT5A ORAI2 RNF144A FLT1 ANTXR1 TGFBR3 EHD3 EFEMP2 SATB1 PPOX PTGER3 CD2 DRC11 PTPRCAP FAT4 VSTM4 LRRC15 CEP68 NOX4 TMTC1 RASGRP2 NKX2-3 USP36 CAMK4 AOC3 CXCL12 ARL15 VASH1 FLNC RARA EPAS1 LAPTM5 GGT5 GFOD1 ASPN ZNF423 RASSF4 GAPT ABCA9 CD3G CNN3 SMAP2 P4HA3 FAM110D LMCD1 RASAL3 ID3 JCAD FLI1 C1R SYNE1 STARD13 COL8A2 EPB41L3 MN1 SLC4A7 SERPINE1 CLASP2 S1PR3 TNFAIP3 LGI2 CRISPLD1 KCNN3 CDK15 KIF26A DENND5A PATL2 ERMN RFLNB GNB4 PEG3 HTRA1 CARMIL2 PADI2 TBX3 COL6A2 TREM2 RNF150 TBKBP1 FCMR PKIG PLXDC2 MFAP5 ZNF385D IL6ST BLK RCN3 FGF7 MS4A4A ITGA9 ZNF43 TRIM22 F2RL3 INTS9 GPR68 ADAM12 CWC25 NAALADL1 MYO5A PPM1K HAVCR2 NAP1L1 DLL1 DENND2A TBC1D4 PDE2A SMTN EVA1B ITPR1 ICAM1 EOMES SLC25A53 ADAMTS9 GPSM3 CDH13 CYGB PLXDC1 ARHGAP20 RERGL NTM HBA1 PPFIA2 ITIH3 PLA2G7 FNDC1 JAM2 SLIT2 RAB3C SELP REV3L CLNK CD27 PDLIM3 CSF3 DLG4 KL SMIM10 EOLA2 GIMAP4 COL12A1 STAB1 SELL RGCC CC2D2B CHST1 CPXM1 LZTS1 HEYL HLA-DRB5 PARVG KCNA3 TSC22D3 QKI HOXD3 MMRN1 FBXL7 SLC6A16 CPED1 SFMBT2 TNFRSF13B TFEC PCDH18 ELL2 RNF152 COL4A1 LDHB COL24A1 PIAS2 NOTCH1 F13A1 PXK SCUBE2 MEOX1 IL33R ZNF366 VSIG4 AFF3 LILRB4 EBF3 KCNMB1 GJA5 OLR1 COX4I2 COL18A1 ABCG2 MAP1A CYSLTR1 EPG5 SMAD9 ARHGAP9 ADH1B CD6 COLEC11 FKBP5 CNTLN MEOX2 ARHGEF15 FXYD6 RASGRP3 MYLK KLRB1 METTL16 SLC9A9 CD86 CPNE5 RBP5 CLEC14A TMEM150C CYYR1 MMP19 LY9 NLRP3 SH2D3C NID1 CNN1 ANGPT2 UBASH3A OMD PLXND1 FBN1 CREM NR4A3 INHBA HCLS1 UTRN POLR1E SUGCT PNMA8B SOX17 LEF1 ANKRD44 EMILIN2 MAP1B PZP ADAP2 VWF HDC TSHZ2 NOTCH4 CD52 STC1 TBC1D10C RGS1 FPR3 FBLN5 RBMS3 LILRA4 CELF2 ELN CDC14A PELP1 HLX SCN3A IL24 DOCK2 STX11 CD69 MEDAG ITK CCDC3 DCHS1 PRELP PTGER4 FZD4 SPN LHFPL6 PEAK1 PTPN7 CEP85L CPA3 HOXD8 PXDN BOC SLC2A3 SCARA5 HYAL2 CLSTN2 CD4 ISLR HECA BTG1 RYR3 CD247 USHBP1 PER1 NRGN C1QTNF2 ACAN COL5A3 CCDC8 TPM2 BTK PDZRN4 AMOTL1 PYGO1 XIRP1 GATA2 AKNA PGM5 CDIP1 ESM1 DMTF1 MATN3 CCDC69 NFATC1 PLEKHG1 C1orf162 PTPRG COL15A1 RARRES2 SESN3 MCTP1 CCL13 DKK2 SEMA3G TULP4 HAS1 LMOD1 IRX2 MPIG6B BCL6B LRCH2 AQP1 IGFL2 TRAF1 CLDN15 ACKR1 PALM KCNE4 TSPAN33 BHLHE22 CD3E SOX18 CCL5 CRTAC1 GNAO1 TSPAN7 PLEKHO1 SEMA3F WIPF1 THSD7A MYOZ3 JCHAIN BEST1 EPB41L2 DPYSL3 SLC23A2 BTN3A3 UBE2E2 GABRB2 IL7R SAMSN1 EPYC STK10 HEG1 MSX1 FAM107A WNT2B CD79B ICOS AFAP1L1 FCER1G WNT2 NEFH APBB1IP FMNL3 HLA-DQA1 SNAI1 NEK10 CADM3 FIBIN STAT5B TIPE1 ADAMTS12 LIMS2 RFX3 ESAM CD300E ANKRD13A GPX7 RYR2 APOD CH25H TUBB6 GLI3 SFRP2 CALD1 SULF1 RILPL2 TACR1 STARD9 LPL THBD HSPB7 DHH ENPEP PPM1F SLC8A1 PLPP3 TSPAN11 TNS1 CD37 RCSD1 SWAP70 NAF1 NXN PREX1 TMEM255B FAM13C CERKL CCND2 HECW2 PDGFRA CHST12 LY86 NUAK1 GNG7 FAM241A FN1 ADAMTSL1 GXYLT2 MAP7D3 ASAP1 DCN PCBP3 GAS1 FOXF1 GIPC3 STX8 MYH9 IL2RA PIK3R1 PDE1C ARSB ATP2B1 TAGAP GFRA1 PRKG1 TCP11L2 NES F2RL2 IFITM1 BATF3 ADAMTSL3 NIBAN1 TUBA1A MARCHF1 SSH1 C1QTNF1 TENT2 FNBP1 ACAP1 CXCR4 SFRP4 TMEM170B ARHGAP15 TGFBR2 ADAMTS5 CD34 CCL17 ADARB1 ANO2 RPGR GLIPR1 CTSG KCTD12 GIMAP8 ADCY1 PALMD ICA1L HEY1 COL19A1 MRGPRF TMEM204 FLT3LG NPTX1 TRAT1 GJA1 CPE LDB3 STMN2 MMP11 APLNR FHL1 RFTN1 EBF1 DOCK8 DEF6 CCDC80 DDR2 RUSC2 PDPN KLRG1 CCL19 RAMP2 ADORA3 SERPINB9 ATP8B4 THEMIS2 NEFM GPR183 ITGA5 DKK3 ECM2 GREM1 PCDH19 PLN SYDE1 PTPRB GPNMB ANXA6 TSPAN18 EFHD1 EXOC3L2 FBLN2 CRISPLD2 LSP1 GJC1 PTP4A3 RSPO3 ADAMTS1 CD48 RBP7 KAT6A MAP3K12 TIGIT HMBOX1 GCNA NFKBID SCN7A OLFML3 PTH1R EVL ACTG2 ZEB2 RALGAPA1 CCN2 APOLD1 CALCRL DIO2 HAPLN1 MAP3K3 GAS7 LOXHD1 VIM ZDBF2 CDKN1B A2M EVC LAMB1 SFRP1 SIRPB2 MEF2C ENG APCDD1 TAF3 APOL4 JAM3 PRF1 GPIHBP1 AOAH LGI4 RUNX1T1 ADAMTSL2 PCDH17 HBA2 LRRC17 GPRIN3 AKT3 CALHM2 MMP2 SLC16A14 PLAC9 PI16 RNASEK MGP RAMP3 GIMAP1 SEPTIN4 LYL1 SPRY1 CLEC1A SRL ADPRH ZFHX4 BASP1 MAPRE2 TNRC6C ITGB2 OXNAD1 SPARC DOCK11 SOCS3 ARHGAP31 CLIC2 TIE1 APLF CD22 CHSY1 PMP22 POU2AF1 NFIL3 DOCK10 GRAP2 CD274 INKA2 RAP2A ROBO1 GZMH MPDZ ST6GALNAC6 TMEM273 HAND2 MTERF4 MSN MMRN2 ATP8A1 CORO1A CLIC4 WFDC1 IL10RA STOM PLCL1 EDNRA LOXL2 CDH11 IGSF21 NKG7 SH3RF3 RAB31 SYT15 SGIP1 HBB TNS2 CNRIP1 SASH1 CHRDL1 DCLK1 LIFR MFNG MXRA7 PDGFRB MYH11 PLA2G2A LMO2 KBTBD8 C16orf89 MSRB3 FCRLA CYTH3 FAM110B TGFB1 SNRK SCARF2 COL5A2 ZNF467 TMEM119 FBLN1 OLFML1 IL6 PDCD4 IGLON5 COLEC12 YPEL4 PDE10A DOK6 DLC1 BCL2 LAT2 GMFG SAMHD1 TM6SF1 LRRC32 SNTG2 CTSK PYHIN1 MCOLN2 FYN ACKR3 TCF15 SDC2 PLVAP COMP GPR34 JAK3 HS3ST2 NRN1 TAMALIN CCDC97 ATP1A2 TIAM1 HLA-DRA COL10A1 PDE4B THBS2 GPR65 ADD2 CHN1 MAN1A1 PSIP1 ISM1 FABP4 JMY HLA-DPB1 SELE FCN3 CTLA4 CCN5 ALPL TSPAN9 PREX2 PIK3R6 PABPC5 CCL11 ACVRL1 TAFA5 HIC1 KLHL6 TEK GIMAP6 CDK17 MSL3 TECR CD7 SPOCK2 CD93 IRAG2 MFSD11 ZEB1 IL4I1 ARHGDIB NLGN2 LYVE1 MYCT1 VEGFC CCDC102B MMP16 MFAP4 C1QTNF3 FMNL1 TACC1 NOVA2 CNTN1 GPR171 CDH5 KIRREL1 CLMP HDAC5 PIK3R3 ENPP2 MMP9 C7 COL4A2 DYSF CCM2L ADA2 CD36 TSPYL2 C1orf54 FCGR2A NTRK3 GALNT15 SUSD5 FYB1 COL14A1 KLF9 SLCO2A1 MS4A7 SRGN GASK1B CDC42EP3 CNPY4 PLEKHM2 HERC1 PRDM1 PLCB1 BGN KIF5C DNAJB4 SYTL3 ABCB1 BBIP1 WSCD1 MAGEH1 SPART F8 TNIP3 CPXM2 GNGT2 PCOLCE ELFN1 CYP1B1 PCNX1 RCAN2 ATP8B2 AIF1 ST8SIA4 NDST1 ARHGAP22 ADGRL4 NBPF1 MS4A1 MCAM MYOCD TAGLN TXLNB ZNF331 DACT3 COX7A1 TLL1 HAS2 FLT4 HTRA3 HEY2 PHLDB3 CD79A ABI3 HLA-DMB GPR4 THBS4 CST7 DENND1C GYPC CCL21 CYTL1 EMCN TAL1 TSHZ1 GZMB DPF3 C1QC INMT PODXL MS4A6A TGFB3 TTC28 IGF1 ADCY4 FOSL2 DHX33 PTPRM MCC PDZRN3 KCNA5 RASSF2 SCIMP FGFR1 COL11A1 PKN3 WDFY4 PRKCB ABCC9 CXCL10 FILIP1 SLC1A3 GNG2 P2RY6 MOXD1 CLEC11A ETS1 IL33 ARHGAP25 ZNF521 SPOCK1 CLEC7A MADCAM1 MAPK11 TIMP3 NAP1L5 RASIP1 COL1A1 SLIT3 F2R ADAMTS4 CNKSR3 SGSM2 ABCC4 TNFRSF1B PRRX1 OLFML2A C1QTNF6 GIMAP2 PLCXD3 STK17B ADAM23 FGL2 ITPKB LY96 CFL2 SERPINF1 RTL5 CILP2 P2RX5 IL21R ECSCR CD83 SLA TBX2 TESPA1 TMX3 SPON2 STAP1 RPS6KA2 ALOX15B CILP RORA MAP3K8 FERMT2 PTPRC ALPK2 IGFBP5 ENTPD1 CLEC5A KAT2B IRAG1 THY1 ARHGAP10 SVEP1 WAS IBSP PIP4K2A TIPE3 SLC16A10 COL5A1 RHOJ LRRC8C ZNF831 WASF3 COL1A2 APOE STK4 THEMIS SMOC2 LDB2 NRXN2 CPAMD8 IRF4 DES PDE3A SOX7 BACH2 KANK2 ANKRD28 CD248 FAM167B ARHGEF6 SOX11 ATOH8 NAP1L2 WDR86 SP140 INPP5B APOC1 ANKH SOCS2 PRKCH CCDC85B TRPM6 SHROOM4 ANGPTL2 NLGN4X ID4 ZBTB16 HMOX1 KDR PABPC4L MRC2 AEBP1 CNOT6L MAN1C1 ANK2 GIMAP7 RHOH HLA-DPA1 PI15 IGFBP4 LUM SDS SHE NDN RUNX3 TCF4 MYLK3 MAP6 CD320 COPZ2 PRRT2 MEIS3 ITPR2 RASGRF2 GREM2 HMCN1 SYNPO2 GLT8D2 GARRE1 ZFP82 HCST GNG11 TNFSF4 ADGRF5 RIN3 NXPH3 FSTL1 NTNG2 RNF125 PCDH10 CARD8 ACTA2 OLFML2B TMEM100 LAYN
Column: 41467_2021_23237_MOESM3_ESM.xlsx-Sheet1-Unnamed_10
Caption: PDAC, an initial histopathological survey of frozen archival tissues in our repository (n = **1**)  Supplementary Data 1

Genes (530): NCOA4 KIAA1328 PYDC2 ZMYND8 SLC44A1 TARS3 ADGRV1 SMS TAGLN NANOG SLC39A14 ATP9B MAN1A1 C19orf84 HPCAL1 SLC9B1 SEL1L3 MICAL2 UGT8 GALNTL6 CRACD ARHGEF10 ZNF124 EIF3C OSBPL1A ARL17B GRIK3 MT1B MGST3 ATF7IP2 TJP1 CDR2L CCDC68 RAD51B MDFIC ARL17A RALGPS2 ANKRD28 ZNF875 SSTR1 KRT20 CFAP74 CCDC175 TBC1D1 CABLES1 POC1B MGLL SKAP1 TXLNG GRM7 ITGAV RAB27B RPS6KA6 BRF1 MYT1L DNM3 SNAP47 TTF2 MIPOL1 ATP10A RPH3AL PLEKHG6 MEI4 ETS2 JUN UGT2A3 AOAH SELENOP GLRA3 MYO15B RBM47 SHANK2 HSD17B2 NXN AP4S1 LRAT TTC34 LMO7 CTTN C22orf39 STYK1 CUL1 OPCML EXT1 PPP2R2A ZNF143 HSD17B14 PUDP BCL2 TPO TRIM2 NPFFR2 TFB1M NPC1 TCF20 TMEM129 RARA CTU1 UBE2D3 SLC17A9 OTULINL TMEM232 CAPZA2 AMN1 STAG2 DST CD99 GRM3 PASK PKP2 UCK2 FBXL5 LRRC66 ANKRD29 ST20-MTHFS HHAT PCED1B CA5B ARPIN-AP3S2 KRT19 CARD11 GRK5 UBA1 AP3D1 NFKB1 LRRN2 RERG PAM16 NCOR2 OAT DOCK1 TTC19 SLC9B2 ILDR1 IL17D SFSWAP CPT1C VWA8 RAVER2 PTPRM COL6A1 UBL4B PIBF1 SLC4A4 NKX6-1 SLC25A6 ZBTB38 PTPRN2 AGAP3 WDR17 THRB HINT3 DAPK1 CLDN23 AMBN SCOC AFG3L2 CDK14 TGIF1 B4GALNT3 SLFN12 ZFYVE26 CHCHD6 NEK6 CSMD1 PAK4 RUNX1 C20orf203 ADRA2A MYZAP EPS8 SLC7A11 TCERG1L PLEK2 SORCS2 APOO PYROXD1 MTUS1 TDRD12 LRIG1 FOXK2 PCBP3 GREB1 TOM1L1 PNPLA4 PTPN6 RYR1 FAM13A PSMG2 AP1S2 BCL2L14 MYO1E TNFRSF11B NALF1 TNK2 CPPED1 SULT1C4 GUCY1B1 ZNF496 MUC4 STPG2 ACP7 RBM11 RNF214 CTNND2 CAPZA3 PAQR8 RBL2 IQCK GABRP ABHD2 PRKCA GARRE1 FAM20C LRBA RASGRP4 PLPPR1 HCAR1 DEGS2 OSGIN1 TPCN2 ITPRIP HERC1 SLAIN1 SPINT2 CTTNBP2 DENND3 FIG4 KCTD15 CHD1 PRKCZ FREM2 WDR72 IL13RA1 TSPAN8 TEC NPNT CAPZB PLPP5 DPF1 PKP3 RHOT1 PRDM11 COL25A1 PML C3 STK38L MAST4 FAM149A EBF1 MYL12A BNIP3 MOB3B TSHZ3 SLC38A9 PADI3 MBTPS2 PMM1 STON2 INTS12 HABP2 KCNJ2 MFN2 FBXO8 ACLY BASP1 MPPED1 TP73 DSC3 AP2M1 PCDH7 MTMR12 MAP2K2 SLC66A2 HPSE TMSB4X CHST8 PDGFC SOCS7 LHX5 RAI14 TSPAN9 HID1 CYSTM1 WIPF2 GPC5 CXXC4 MECOM RAB11A ABCB1 LCOR PRELID2 REPS2 HS6ST1 SUSD1 FAT1 AP3B2 MTCL1 ERN1 KCTD1 PTMS NCOA2 RMC1 PRUNE2 GPR35 KCNJ12 MSI2 PDHA1 CIDEB AKAP7 MTREX MTMR4 ODAD3 MEAK7 PLLP MLXIP SPTB TRIM37 AGXT SLC5A1 SGPP1 CNBP DCX AKAP13 LAPTM4B GPSM1 LAMA3 TTC39C NDUFA3 BICC1 PGCKA1 JAKMIP3 MIGA2 GUCY1A1 PIEZO1 GPX2 PDE4B STIM2 SIPA1L3 PPP3CC SH3RF1 SORBS2 SNX31 AKAP17A HOMER1 TTC6 KDM6A OXR1 B4GALT4 AJAP1 RIOK3 SYNE2 PEPD RBBP8 ADGRL3 MYCL ANO5 IMPA2 ULK1 RASL11B COL5A1 RNF152 SHROOM3 GPC3 MYT1 NBEA ANKRD11 OAF ADARB2 P3H4 MUC2 SLC38A11 KCNK10 PARP11 ASAP2 TCIM HES3 MGAT5 LRRC1 MRPS18A PLOD1 XPC NEURL3 GAREM1 GATA6 PPP2R2D INO80 CDNF STX18 FAT3 MED18 SBNO2 PRSS12 BFSP1 CDH4 CEP72 LPIN2 TFAP2C DVL1 NBAS RNF43 ARRDC4 TAF4B RHEB TWSG1 QSOX1 C1orf198 OAS1 WWC3 PCDH20 PLEKHF1 GCNT4 HIVEP2 FCGBP EIF3CL CPLANE1 PTGER4 SCN9A NAV2 PLPP3 ATOH1 VSTM2B PRKX GRB14 OLFM1 PDE5A NT5C1A HNF1B CABYR MRTO4 TTC29 TMEM98 CD22 EXD3 RERE RAI2 VPS41 PRKG1 LNX1 POU2F2 SPATA16 LPCAT1 MAP4K4 NR3C2 ELAPOR2 HTR5A MT2A EML4 PTH2R RGS6 TXNRD3 MYL10 NGEF MCF2L MAP4K5 ALPK2 SPOCK3 RALBP1 SGMS2 LEAP2 KAZN SLC41A3 DLGAP1 HIP1R SS18 ZFYVE16 GALNT7 EFNA5 SLC7A1 ERO1A AFF1 CORO7 C2orf78 FOS FOXK1 FGF14 LACTB2 COL21A1 VPS53 MACROD2 ZNF565 FSCN1 PRKAA1 RELL1 ZNF33B MXRA8 ANKRD40CL L3MBTL4 PTDSS2 SLC30A9 SLC35D4 GAS2 NR0B2 KCNH8 PPARGC1A ATP7B MYOM1 RNF128 FIP1L1 MMP13 FOXI2 RASGRP2 MYO1D MMD LPP PIEZO2 PACSIN2 DIAPH3 TPRKB ARSD RPAP2 RAB11FIP4 TACC1 BORCS5 DNM2 NHS MICU1 SLC10A2 SPATA4 PDK3 RYR2 ZSWIM6 GPRIN3 THSD4 MTOR GALNT9 BAIAP3 TUSC3 CCNY FGFR4
Column: 41467_2021_23237_MOESM5_ESM.xlsx-Recurrent_Peaks_1092-Unnamed_5; 41467_2021_23237_MOESM15_ESM.xlsx-Fig4bi-symbol; 41467_2021_23237_MOESM15_ESM.xlsx-Fig4bii-symbol
Caption: Follow-up clinical data were available for **3**  Supplementary Data 3

Genes (60): EPAS1 ZBTB33 ZNF32 HOXB1 HNF4A CXXC1 NR3C2 E2F2 TCF15 CTCF GRHL1 GMEB2 RUNX2 ZNF384 ZNF410 HOMEZ SMAD1 ZBTB3 ZBTB14 GATA1 GCM1 ONECUT3 IRF6 NRF1 ZBTB7B MAFF HOXC9 HINFP TET1 HNF1A E2F3 HNF1B GATA2 PBX3 TCFL5 KMT2A E2F5 ISL1 CREB1 DLX2 OTP SP3 PRRX1 MYPOP ARID5A ZSCAN4 ATF2 RUNX1 ZFHX3 CTCFL ZKSCAN1 CLOCK POU3F1 HOXB7 HMBOX1 FOXD2 RREB1 DNMT1 ONECUT1 HNF4G
Column: 41467_2021_23237_MOESM15_ESM.xlsx-Fig1c-TF_Name

Genes (2251): TNFRSF12A ONECUT3 MARCHF1 MAP6 TNFRSF1B CMAS EFNA5 CTLA4 CLASP2 FYN CXCR4 JUP IGFL2 PHGDH TOR4A TFF1 CCN5 PLD1 SHROOM4 CYSTM1 PDIA4 CYP4F11 DHCR24 PIK3C2G FZD5 STC1 GPSM3 NPTX1 TMC4 ESRP1 C1R EBP NFKBID SERPINB9 CPA3 CNN1 LPL MRGBP ETV4 KAT6A SLC4A3 C1D BCAS1 NAP1L2 SYT13 SEZ6L2 SULT1C2 SLC16A10 UGDH STARD13 KRT15 LMO4 CAV2 CPA2 FHL2 BASP1 DPYSL3 CHRDL1 KIF5C CCN2 SRI CDK17 LHFPL6 S100A4 DACT3 RAPGEFL1 PRSS1 TMTC1 TSPAN33 SGK2 VDAC1 RETSAT KCNN4 PPP4R1 IL22RA1 ALDH1A1 CD79A WFDC1 CARMIL1 GPRIN3 UGT2A3 EPYC EOLA2 ERO1A TM9SF4 GSS PTH1R GMFG BCL2L1 CD22 DOCK2 PKN2 CLDN5 RAMP3 FRZB FOXQ1 FNBP1 ISM1 BLZF1 SLC50A1 RAP2B ZNF366 SIM2 GSTP1 MRPL13 HDHD3 FSTL3 SIRPB2 SLC35B2 CEPT1 GTF2IRD1 PIGR FAM110D DCN KRT6B PTTG1 MSRB3 EEPD1 CD79B PERP PATL2 CHSY1 UGT8 REG3A BCL2L12 PKP3 PELP1 CLSTN2 NUDT12 CTRC IGFBP7 BTG1 ATP9A MUC5AC KLF9 KRT19 KRTCAP3 GPR68 SELP LST1 NCMAP SIRT7 MS4A1 BSPRY MMP2 PZP FKBP5 VAMP8 ABCA9 H2AC6 HECA ALOX15B ORC4 MMP1 SDR42E1 STAP1 LZTS1 TMEM54 CD47 THBD HACD2 SGSM2 EPB41L2 CYP4F3 SPON2 MXRA7 DDR2 PXK KANSL1L DISC1 RSPO3 TMEM131L MZT2A FAM107A PLPP3 NFATC1 LDLR SFRP4 ERG28 STX19 COL3A1 SAA2 JCHAIN ZNF521 TENM3 GPR65 VEGFC MEOX1 RTN3 USH1C TBX2 FMNL1 CNTN1 NECTIN1 PSMG3 GAPT CHMP4C RAB17 GRB7 TNS1 NPR3 CXCL17 UTRN SCN3A LRRC17 NMNAT2 MADCAM1 GNPAT NAPEPLD KRAS RRAS CCL28 SDC4 AOAH RASGRP2 APOC1 S1PR1 GJB5 NTNG2 FH SLC4A7 SLC16A5 EXPH5 RFX3 IL33 RASGRP3 S100A11 MTCH2 EFNA4 PMEPA1 CDK7 CMTR2 SMIM15 HPN SLC4A1AP CELF2 HLA-DMB KLRG1 SLC20A1 KLK10 SLC25A13 IMPA2 APLF FBLN2 KL BTN3A3 DTX4 ABCC4 SPDEF SPOCK1 FCHSD2 NECTIN3 RAB31 ADAMTSL3 ERG S100A16 SEMA4B COL6A3 ATOH8 MYO5B SPR MACROD1 FCER1G CDC25A SOCS2 CREM CPXM1 MARVELD3 NEBL MMP19 MS4A4A RAB22A SERPINA1 RASIP1 APEH LCN2 CEP85L GXYLT2 IRAG2 TST ZFHX4 CAMK4 TRPM6 RHOH RDH10 MSH3 ACOT11 CCDC102B MYCBP CDK15 ERMN IQGAP3 PABPC5 PTPRCAP CCL8 CD69 RNF152 EPB41L1 ARFGEF3 FBN1 CRYBG2 CNOT12 CRP SLC9A2 APOD CCNE1 HMOX1 SAMD13 ABHD17C KLRD1 CTRB2 LSR CYYR1 ESM1 ANTXR1 DIPK2B DEGS2 YAP1 TMUB1 FOXF1 LIPH BCO2 CYTH3 PABPC4L ZEB2 TRNP1 HNF4A CXADR BBIP1 BATF3 BAIAP2L2 PTPRG SMIM10 SEL1L3 RGS1 KCTD1 GALE SCN7A SCIMP PTPRB PER1 TNFSF4 CD163 PRKCI JCAD OLFML3 FXYD6 TMPRSS4 PTK6 FERMT2 EPG5 SLA PLAC9 MAP3K3 SELE SAMSN1 NDUFS2 HS3ST2 MMP7 AVL9 STARD9 EPB41L3 RERGL CHRM3 RUVBL1 TMEM87B TRMT6 SH3RF2 FUT2 PPP1R9A GSTK1 AAMP CRACR2B CLCN3 IKZF1 RHBDF1 FBXO2 PRELID2 COL27A1 CRISP3 LAYN IGSF21 HBA1 ABTB2 WAS FZD4 CLDN7 SAMHD1 ADAMTS5 ACKR3 SYTL3 GFPT1 CNPY4 F8 COA3 ATP2B1 TPX2 C2orf72 RFTN1 ABCG2 HAS2 NT5E STK17B CCM2L IL7R MKI67 PLAAT3 CDKN1B COMP VIL1 ECSCR MGLL RPA3 ECI1 FLRT3 PLEKHM2 CDH5 NFE2L3 RTL5 MYH10 TIMP3 COL4A1 DCDC2 PLVAP AKR1B10 SNRK CCDC3 ACTG2 ANKRD44 FLT1 BAIAP2L1 LRAT TMED3 ST6GALNAC6 PI15 SRC APCDD1 BEST1 FYB1 ABI3 IFT172 CDH11 ANXA10 LEF1 DEFB1 FAM3B ZEB1 MYEOV CHST1 TGFB3 MRPS12 CXCL6 CALD1 SLC40A1 HINT2 HEG1 EMILIN1 ATP8B4 LRRC15 MEOX2 AHNAK2 IFFO1 PLLP FA2H MROH1 BGN PIP4K2C SRPK1 CASZ1 CEP170B NMB EFEMP2 HYAL2 MATN3 GRTP1 TSPAN9 DOCK8 SERINC2 FGFR2 PPP1R16B ERRFI1 SQLE PRRG2 CORO1A BANK1 KDF1 ERI3 SIAE CNRIP1 FGF7 GMDS CD37 CDK18 IDH1 CD48 ISLR IBSP GMNN FGD6 DCLK1 RNF150 C1S GAREM1 EPS8L3 TAX1BP1 CRISPLD1 CSTB SEMA6A CTHRC1 CH25H PARD3 TXNDC17 LY96 JAM3 CDC42BPA HSPBP1 FAAH2 DDR1 TXLNB ZWINT F12 ITGB6 KPNA7 PCSK9 FAAH LAMA2 NRXN2 UHMK1 SEC14L2 EBF1 REEP4 SGCA TNS4 OLFM4 SEPHS2 RYR2 TRIM15 TMEM92 CNOT6L RASGRF2 PDXK ANGPT2 RTN4R LOXHD1 TSHZ1 PPP1R36 MSX1 TMEM208 TBC1D10C GIMAP5 NR2F6 CEACAM6 IYD SEMA3F C7 TM6SF1 CD248 PTPRC C1GALT1 INPP5D TNXB PLCXD3 GZMB ALPL PPM1F B4GALNT3 IVD NUF2 MROH6 CYP2J2 CDH13 ERLN WEE1 LGALS3BP SNRPD1 ELN CCDC34 EHF MLPH TMEM273 ABCB1 OSBPL3 F11R FBXL7 TSPO FPR3 ECT2 LAMC2 FBLN5 MGAT3 COL18A1 TPD52 NQO1 FANCL TXN CLDN3 TSG101 PDIA3 ADH1B SFRP5 RAP1GAP SPINT1 SACK1F ORAI2 TJP3 ARMH4 KCNK1 NAF1 SUDS3 SLC6A8 MAOB TMEM177 ESAM B3GNT3 A1CF ARHGAP9 C1QTNF3 PPDPF TWF1 SPINK1 EVC ZNF827 PPP1R14B GPR183 SLC37A4 PARVB BOLA1 NIBAN3 IL33R IGF2BP2 VIM C6orf132 AKR1C1 OLFML2B PTPRF LPGAT1 BACH2 ZNF385D TCP11L2 MYH9 NEGR1 CHDH GREM2 CMPK1 PIP4K2A ENPEP PTPRK PRMT9 TCHH CD2 ACTA2 SLC38A5 ATP1B1 C12orf75 SFRP2 BRCC3 CPAMD8 GCNA CLEC5A COL15A1 GIPR ANK2 PROM2 CELA3A CCND1 PGAP4 TMEM151A CD3E GNB4 DMBT1 HBB SLC16A14 ADGRL4 CDX2 ANXA9 USP36 MEIS3 SSH3 KBTBD8 PXDN AKAP19 PDZRN4 TSC22D3 HDC VAV2 CDK8 CLDN15 TRPV6 TIGIT SQOR RARA DPF3 ID3 RBP5 NES NRGN OLFML1 TMEM150C GDA SCCPDH ITCH S100A14 SLC22A3 ITGA11 POP7 LILRA4 KCNJ8 RYR3 AFAP1L1 DHRS2 RHPN2 CFAP126 GJA4 CDC50B C1QTNF2 PRDM2 SFTA2 CITED4 GFUS MBOAT2 ANXA6 CEP68 KLK11 CAPN8 DNTTIP1 OMD MGP DNAJC22 RILPL2 ZNF831 GOT2 ZNF423 RUSC1 SAMD10 ADA2 DDC PLCB1 AIF1 ETS1 IHH GNGT2 RUNX1T1 FAM241A PTPRM FAM124A EGFR ARHGEF5 USHBP1 NAALADL1 YOD1 PRRT2 SUGCT MRPS17 HIGD1A SMARCA2 NMU HHLA2 DKK2 PCBP3 DCTPP1 SCNN1A SYT15 ITGB4 GPRC5A GSTA1 RNF43 HOXD3 OXNAD1 PLA2G7 PIAS2 RNF125 AKR1C3 VWF RHOJ ENTPD2 PDZRN3 PKN3 KLF5 IRX5 RHOV IL21R PRKCH GFOD1 MFAP4 MCC NXPH3 CAVIN2 ICA1L WNT5A SLC1A3 CREG2 PDE2A XIRP1 DOCK11 CDCA7 CD3G NFATC2 MPIG6B HBA2 SYT17 NOL3 TBC1D4 CBLC FOXO1 KRT8 ELOVL1 ASAP1 DLL1 NEFM ETNK1 IL4I1 EIF2AK1 COL10A1 CD93 BOC ARSD VTCN1 EDNRA PPP1R37 KIF20A SFN FXYD3 LY86 SPTBN2 PI16 EMILIN2 SPATA33 SMTN ASPHD1 TIMCC MS4A7 HMGCS2 CREB3L1 ERN2 PRSS22 EXOG YPEL4 MPDZ GABRE TMEM161B SERPINB5 BARX2 ITIH3 RASAL3 TMEM170B PDXDC1 SPIN4 EPHA1 CLDN12 CPXM2 SCUBE2 HLA-DRB5 AKR7A3 FLT4 NAALADL2 CILP2 B4GALT4 CAPN5 NLGN2 TM7SF2 KIF12 SNAI1 IL6ST PDX1 AMIGO2 SLC29A2 ABCD3 MYLK HSPB7 FBLN1 TEK ARHGAP10 SLC67A1 SH3RF3 SYDE1 HMGA1 PGRMC1 MRC2 LCP1 CTSE CETN2 PNMA8B MST1R TUBB6 ADAP2 SATB1 FAT1 TMIGD3 CNN3 AGR3 LGALS4 PI3 ZMYND8 ZDBF2 NFIL3 CAPN1 ARHGAP25 DSP ANXA4 LYL1 CDC20 PSMB2 CD8A JAK3 MGAT4B ROGDI SDC1 TRAM1 DYNC2I2 LRRC8C FCN3 MYL12B AZGP1 SH2D3C LACTB2 PRSS21 SP140 LRCH2 TNFAIP3 DHRS3 TESPA1 COL1A1 PALMD TNFRSF13B ELF3 SLCO2A1 DSC2 BNC2 MSLN ADRM1 GPRIN2 ARID5A PDCD4 CKMT1B ACSM3 IL24 CES2 ATP8B2 MAN1C1 GZMH PRDM1 MUC5B WIPF1 FCMR TINAG WNT2B ALPK2 RUNX3 CCDC97 ERBB2 SULF1 LAD1 ADCY1 B4GALT5 TAF3 IL1R1 ORC6 GJB3 DES ARHGEF16 RSPH1 SYNE1 TMEM141 COPZ2 THBS2 PARVG LDHB INAVA ANKS4B AKAP1 DENND2C TNFRSF4 NAPG VSIG10 RNF141 C1QTNF1 KCNMB1 PPP1R14A ASPN PALM TNIP3 C1orf54 MYH11 P4HA3 PARD6B FAIM GMCL1 SLC22A17 TGFB1 SEPTIN4 H2BC21 APOLD1 TK1 RNF128 NDST1 HAVCR2 LAPTM5 PDE3A SOX18 TPRG1L JPT1 PPP1R16A HOXA13 TNS2 TMEM45B PNPLA4 CDK2AP2 CLDN2 SDF2 COBL SLC35F2 CCNB1 GAS1 CXCL3 ARHGEF6 WSCD1 ADORA2B LAMTOR5 RTCA ANO2 MEDAG PCLO FERMT1 IRAG1 TSEN34 GIMAP6 DNAJB4 ARHGAP32 CAVIN1 ARL15 CD83 HNF4G NR4A3 MISP FLI1 SYT8 TCF15 FOXA2 TRIM29 PON2 CCDC9B ANGPTL2 PTGES2 OLR1 LGALS3 TRIM7 CMBL PEX13 PAWR LOXL2 PCK1 COL8A2 TSPAN8 FMO5 IL17RE SLC1A1 CCR8 CD7 SFMBT2 PRRX1 CAMK1G DSG2 SACK1H GAB3 ADAMTSL2 PLXND1 SMIM24 TMPRSS3 KRT7 PAK1 PDE11A MAB21L4 ADAMTS12 POU2AF1 PKM DHH CST6 ADGRF4 EFHD1 ECHDC2 CHMP4B IL20RA C1QC TSHZ2 CHN1 LDB2 ATP5PD DNAI7 PCDH17 HOXB7 LMO2 PMP22 ANO1 LAMA3 SRGN HMCN1 GINS2 PLPP2 MTMR11 DMTF1 PPP6R1 STMN2 FDFT1 ICAM1 PON3 ASPM MAP1B GLI3 ARMC3 ATP2C2 MMAB CLIC3 SHE TMBIM1 FAM3D TNFRSF21 PYGO1 CLDN18 CCL11 COL6A2 TCEA3 HLA-DPA1 PADI2 POLR1E STC2 CLCF1 OVOL2 LGR4 CD36 GJC1 CYP2S1 NOS1AP HAPLN1 EPCAM CXCL12 FABP4 ALS2CL PRCP HERC6 ALDOB S1PR4 H2BC5 STX8 KDELR1 SLC23A2 LGI4 TMEM9 ANLN GPR4 PRXL2B CHST12 ICOS GATA2 RPS6KA2 PPM1K TRIM54 SESN3 MPP1 UGT2B15 C6orf141 EBF3 STK10 IL2RA RAP2A TBKBP1 FARSB MAP3K21 CLDN1 ADGRF5 GNE TMEM238 GPR171 ADGRA3 ACVRL1 PEG3 RAPGEF4 TMEM63B MSL3 TRAT1 RAD50 SDS PDE4B SOCS3 PYGO2 STEAP2 BOLA3 CKMT1A ITPRID2 REG1A NSDHL LRP10 TTC22 HTATIP2 ANKS6 PTGER3 MRPL14 SOX11 PLXDC2 SNRPA FLNC COL5A1 STOM ZNF331 CTSG RND3 CD300E ETHE1 VSIG2 NPR1 TRIM22 CYB561 SH3GLB2 RAB25 SH2D4A DYSF LGALS2 KMT5C KDM4A HDAC1 HKDC1 PIK3R1 ARL14 TCF7L2 CSTPP1 SLC39A4 MAP3K7CL SLC13A5 MUC1 TRIT1 HLA-DOA HCLS1 NDN CCDC198 CCL13 MFAP5 DLG3 PATJ CNKSR3 DHX33 CFL2 PLXDC1 ITK SHTN1 EFL1 TACSTD2 SNTG2 MYOZ3 CD247 PCDH12 RNF39 PLXNB2 NIN RECQL5 AP1M2 DNAH5 TSPYL2 DGCR2 PRKCB YDJC SWAP70 STAP2 GALNT5 C1orf116 GNG7 ST14 LY75 HSD11B2 ADAM23 DENND5A GPR34 CILP STX11 APCS ITPR2 SMOC2 TIPE1 NXN WDR54 RORA PHLDB3 ANXA2 SOX9 CAPN2 POU2AF3 ATP8A1 HDGF BCL2L15 PEX11A FIBCD1 F2R NUAK1 PKP2 TFEC TJP2 SLC25A24 TTC28 SUSD5 PRR15 TRIM47 CXCL10 SPRY1 MIA TOP2A TUBA1A SEMA3C DENND2A NSD2 GABRB2 TC2N BRI3BP HLA-DPB1 ALDOA ST8SIA4 GIPC3 NSUN5 CPA1 CPE TIPE3 BHLHE22 PPL APBB1IP PLEK2 PCYT2 MAP7 PLCL1 STARD8 COL5A3 PTPRR RGS2 TMEM134 ZBTB45 PALD1 NEK11 CARMIL2 ELMO3 CSF3 MEF2C MCAM SOWAHC EPHA10 NHERF1 SPATS2L THSD7A EVL ROBO1 TSTD1 ZG16B GRHL2 TRPM4 SEMA3D CLTB HLA-DQA1 C3orf52 FHIP1B METTL16 MAP3K8 HAS3 SCTR P2RX5 CYTIP TIAM1 ZNF768 ZFP82 PYGB BMAL2 KIF2C HSPB2 TAGLN HGD KCNK5 PLEKHA5 IRF6 SMAP2 CA12 PDPN MMRN2 KIRREL1 METTL15 PGC CALCRL CADM3 AGFG2 MRGPRF GFRA1 ENTPD1 MS4A8 FAM13C DENND1C TMEM37 WNT5B RBMS3 ANKH NIT2 HLX PODXL MANBAL GOT1 ADAP1 COL14A1 SIPA1L3 PPP4C LYVE1 NDUFB3 DRC11 THBS4 PLEKHB1 MARVELD2 DIO2 S100A2 MAOA MYLK3 SLC17A4 GREM1 KLHL6 DOK6 CFTR LUM DNAL4 CD320 AQP5 MGAT4A FOXD2 CEP70 HAS1 ZBTB16 ANKRD1 FGFR1 C11orf96 BMP4 PCDH10 TMEM187 COL11A1 COL12A1 CKS1B FN1 PCNX1 PLS1 DPT ENPP2 CPB1 PLA2G1B MYOCD ADAMTSL5 HERC1 ADAMTS9 GCLC SMIM22 TGFA DLC1 LSP1 TNFRSF11B SSH1 PLN ITGA5 ATP1A2 QDPR DYNC2H1 PTPRU ABCC3 CCDC80 DOCK4 ALG3 COLEC11 FIBIN TACR1 TECR GNG11 ADARB1 FLT3LG SH3RF1 NFASC NET1 MNS1 NRN1 ABCC9 COX6A1 TMEM100 RIN3 GNAO1 COL4A2 ARHGDIB FHL1 PHKA1 P2RY6 LMCD1 SPART AGR2 PRRG4 GDF15 KLRB1 HR PBLD PCBD2 PDE10A APOE C1QTNF6 RPS6KA4 KAT2B SLIT3 CRISPLD2 YIPF2 BLVRB DCHS1 AP1S1 CASQ2 SMAD9 ANKRD18A RARRES2 HECW2 PPP1R1B TMC5 EPHA2 EPN3 TMEM63A ITGA9 PKIG FOSL2 IGLON5 GGT5 CORO2A MMRN1 CPED1 GRAP2 LILRB4 SPARC ERICH5 ITGA3 MDK HK2 ANGPT1 LRRC61 GEMIN8 GPX7 MATCAP2 NPAS2 CERKL GLIPR1 ADAM12 EXOSC4 SMYD3 CDIP1 CCDC8 CNTLN TGFBR3 RAMP2 RAB3C MYO1A SVEP1 RIOK3 GNG2 HOXD8 PSMG1 SLC8A1 ARFIP1 ARHGEF28 SPAG16 CCDC85B SPTSSB FRK CLDN4 SYNGR2 SESTD1 DOCK10 FILIP1L KLK1 PEAK1 IPCEF1 TMCO1 PDZD8 ACKR1 DCBLD2 NLRP1 HGF FSIP2 MYO5A SLC11A1 ELFN1 TGFBR2 ARHGAP12 EML2 KIF14 TOX3 MARCKSL1 MUC12 SERPINB1 INKA2 SLC17A9 LRP5 ELL2 RAB3IP TRIP10 DNAH14 GPX2 AOC1 ITGA2 HOOK1 MAP1A TCF4 PALM3 HOOK2 CD4 GIMAP7 SLC6A16 LAMB1 SPOCK2 BTK SRL SCARF1 ARID5B MYCT1 PYHIN1 CCL21 PDLIM3 FGF19 KLHL5 ERBB3 CCL17 CCHCR1 TREM2 ZNF467 REEP3 IFITM1 TBXA2R SLC52A2 JMY CDH3 SDCBP2 ZBTB7C BCL2 HTRA3 SOX17 CCND2 TMEM119 WWC1 POSTN ARHGAP20 C4BPA MSN GIMAP2 DKK3 CAPS AKR1C2 KCNA5 PLA2G2A SERPINB3 NUSAP1 C8orf82 GLT8D2 JPH1 VASH1 INHBA CDH17 IGSF9 CLIC2 VSIG1 CDC42EP2 TM9SF3 BCL6B UGT2B7 JPT2 SAMD12 NHSL3 CTDSPL TNFRSF11A PCDH19 PGAP6 ADCY4 APOL1 NIBAN2 MS4A6A F2RL2 BBC3 TM4SF4 PAFAH1B3 SHARPIN TPPP3 SLC2A1 LGI2 GASK1B RBP7 NAP1L5 WASF3 CD6 TTK PTPN7 SLC25A10 EFNA3 HMGCS1 CLEC14A PGM5 KDR CD52 F13A1 RAD51AP1 MOXD1 ABHD2 ANKRD22 NAXE TPM2 PDGFRB ACAN SLC4A4 CDCA8 CTSV TMEM255B HDAC11 GAS7 ANG ID4 SGIP1 LYPD6B PLEKHS1 CDS1 PRELP AMBP CD34 CYTL1 MSMO1 UNC5CL MRPL12 TSN CALHM2 HCST NID1 HS3ST1 ANXA3 CCL19 CCDC152 GPNMB RASSF7 NGEF SOX7 EHD3 FAM3C IGSF3 MRPL3 CENPF NR1I2 MRPL58 OCIAD2 MYRIP LYZ PRKD3 NKX2-3 ESRP2 HLA-DRA LGALS1 FGL2 SERPINA4 FGFR3 PTPRH EOMES F5 CAMK2N1 EVA1B COL5A2 ST6GALNAC1 FGFR4 OGN FUT6 PNLIP FRMD4A MAPK11 QNG1 HEY1 CRACDL EMCN GIMAP4 CLCN4 CDC6 KAT6B P2RY10 ZNF185 TESC MN1 ACAP1 CBR1 AEBP1 SPINT2 FILIP1 NTM INPP5B IQCE PLCH1 PRELID3B CEP55 ATP5MF FAM81A SCOC C19orf33 MAL2 ADAM9 SRD5A1 PLEKHO1 TRAF1 CDC14A C4BPB WNT2 CCN4 SLC9A9 FGFRL1 AKT3 PFKFB2 FRAS1 ARSL CDCP1 TTLL12 PLXNC1 NOVA2 NIBAN1 LRRC32 KIF26A WFDC2 NEFH NOTCH1 CDH1 APRT CRTAC1 ARHGAP22 SMAGP COL19A1 MME LRP8 SPARCL1 HDAC5 ADAMTS1 ANKRD13A SASH1 CD96 C1orf162 UBE2C CD274 ANKMY2 PPOX KRT80 DLG4 UBE2E2 ENPP5 LAIR1 ATP5MC3 FSTL1 HEYL COX7A1 DENND4A TRIM14 SLC39A11 BACE2 MAGEH1 THEMIS LAT2 RNASEK KIAA1755 CNKSR1 ITPR1 WDR86 TRAK1 PJA1 IGFBP4 RCN3 S100A6 PREX2 RCAN2 VNN1 INTS9 PLEKHG6 DEF6 INS DMKN CD200 DHCR7 SLC25A23 SERPINE1 FCRLA CLEC7A MYRF INMT ZNF101 NKG7 NELFA MFNG BIK NEK10 GID8 SSU72 RSBN1 NREP CFAP221 PRSS3 RPGR FAM167B PRR15L ACADS TBX3 GJA1 SLC12A2 AFF3 SDC2 SYNPO2 CKB HTRA1 ARHGEF15 HOMER2 ARSB CLNK ALDH3B1 ANXA13 RECQL4 PTGER4 OSBPL2 PDZK1IP1 NLGN4X TSPAN1 A2M CXCL1 AQP1 APOL4 SMS PRR11 RASSF6 POP4 DVL1 NOX4 RUSC2 KCNN3 CD86 PLBD1 CTRB1 RASSF2 NAPRT ACSL5 CTTN SLC7A11 TSPAN11 TSGA10 SLIT2 IRF4 TSPAN7 FAM110B INF2 UBASH3A C1orf210 MGST1 PDE1C ARHGEF38 PLXNB1 SEMA3G ABHD11 PNLIPRP1 NAP1L1 LETM2 SLC9A8 NIPSNAP1 EPS8L2 PTPN3 MAP7D3 AOC3 IRS1 MMP16 LGR6 SNORC JAM2 CALHM3 BTC LMOD1 NSUN2 ANKRD28 COX4I2 SERPINA5 LBHD1 IL10RA NEDD4L MAD2L1 KANK2 SGCD TRPV4 GP2 ARHGAP31 IL6 BHLHE41 MRPL55 TFAP4 ADD2 CLEC9A ITPKB PLA2G10 CRYZ THY1 MFSD11 PTP4A3 CXXC5 TUFT1 POF1B YIPF6 CYGB ASPH TAL1 S100A10 NOTCH4 HSD17B2 CARD8 HAND2 GALNT3 LIMS2 CAMSAP3 CD2AP KCNE4 OLFML2A MTERF4 SLC45A3 MAP3K12 C1GALT1C1 ESPN TNRC6C PRRC1 PFKP ADAMTS2 PRSS12 CEACAM1 GALNT7 LY9 TMEM97 FMNL3 SERPINF1 LIFR S1PR3 RALGAPA1 RASSF4 ITGB2 TIE1 PHLDA2 BCO1 GATM CD27 AGRN SEPTIN6 PRF1 FNDC1 CSGALNACT2 WNT10A GYPC DNPH1 TMEM204 EHBP1 TFAP2A TMEM125 THEMIS2 CLEC11A ADAMTS4 PACSIN3 GIPC1 MELTF RNF144A GPRC5C LRRC42 LYPD3 SLC26A9 TACC1 SHH RBCK1 MCF2L SH3YL1 RTKN RNF223 MMP11 GIMAP1 TSPAN18 POP1 PCOLCE PRDX1 MCTP1 MRPS35 STAT5A LLGL2 PPFIA2 LDB3 LIG3 QKI NDUFS1 PLA2G4A ARL6IP1 SHROOM3 SGMS2 RGCC PSENEN SLC5A1 ECM2 COLEC12 COL1A2 SLC44A4 MET TMX3 LAMB3 CRABP2 GCNT3 CYSLTR1 TAFA5 NEK2 STAB1 KCNA3 AMOTL1 IL18 IGF2BP3 TYRO3 PRC1 CFAP91 MCOLN2 SOCS6 CIB1 EVI2B MMP10 REV3L CST7 SGPP2 GPT2 CEL STAT5B B3GALT5 INPP4B LRP11 SH2D3A HEBP2 RIPK4 SELL MAPRE2 TMEM53 ARHGAP27 NEXN PLCG1 PNKD DLG1 CCDC184 TPSAB1 NBPF1 SLC6A20 PCDH18 ARHGAP15 TM4SF5 TMEM163 PIK3R3 PLEKHG1 VSTM4 HEY2 TOR1AIP2 TAGAP NLRP3 TENT2 SFRP1 CLIC4 ENG MRPL27 RAMP1 CYP1B1 CTSK GALNT12 ZC2HC1C TBL2 DNAH7 CPNE5 PPY KIF21A APLNR CFB QSOX1 PSIP1 MNX1 USP43 ITGA8 TULP4 NTRK3 SCARF2 TOM1L1 DGAT1 DGUOK MAPK13 TCL1A GALNT15 PLEKHH1 TRIM2 MUC6 ASL TAMALIN ADAMTSL1 WDFY4 PDGFRA RSPH3 GPRASP1 AP1S3 CLMP FCGR2A MMP9 S100P STK4 RFLNB SPN VSIG4 MAN1A1 H2BC12 GARRE1 COX6B1 RCSD1 HABP2 COL17A1 GOLM1 PLEKHA6 IGFBP5 TMEM38A HIC1 RGS16 PREX1 TMEM267 SLC2A3 AGPAT2 TOB1 SIX4 HMBOX1 KCTD12 PLCD3 CLEC1A CCDC69 F2RL3 ADPRH SCARA5 GIMAP8 FABP6 AKNA CD46 BCL2L14 KLHL14 RARG LY6E NEB EPAS1 KRT18 RAB27B FAT4 BLK ZNF43 CACFD1 COL24A1 NIFK TLL1 IGF1 CDC42EP3 LMTK3 FOXA3 IRX2 PRKG1 GJB1 DPP3 C16orf89 ELMO1
Column: 41467_2021_23237_MOESM15_ESM.xlsx-suplFigS2b-Gene

Paper: PMC8144607 (part 2 of 3)
